Paper: PMC6153494
Source: Rummagene, which extracts columns of genes from supplementary tables. Genes are given as human symbols even where the study used another organism, and not in the table's order.

Column: 439_2018_1927_MOESM6_ESM.xlsx-STable5_Results-Gene
Caption: Supplementary Table 5 (XLSX 127 KB)
Genes (387): ABCA2 ABCA3 ABCC11 ACRBP ACSS2 ACSS3 ADAMTSL1 ADGRD2 ADGRL3 AFP AHNAK AIMP2 ALG10B AMOTL1 ANGPT4 ANKFY1 ANKRD44 ANXA3 AP1AR AP4E1 ARFGEF3 ARHGEF1 ARIH2 ARL6IP1 ARMH1 ARVCF ASNSD1 ASPH ASPSCR1 ATP8B3 AVEN BABAM2 BAHD1 BBS12 BCL2L11 BIVM-ERCC5 BRIX1 C16orf96 C4orf54 C6orf141 C8orf34 CACNA1H CALD1 CAND2 CAPS CARS2 CATSPER3 CCDC183 CCDC89 CD44 CD93 CDH15 CDHR1 CDON CELSR1 CEMIP CHD6 CHST15 CIMAP3 CIMIP2C CKAP4 CLEC10A CLTCL1 CNBD1 CNKSR1 CNOT12 CNOT3 CNTN5 CNTNAP5 COL15A1 COL8A1 CPA6 CPLANE1 CPT2 CRACR2B CREB3L1 CRIP3 CRISPLD2 CRPPA CRTC3 CST5 CTBP2 CTDSPL2 CTNND1 CUTC CUX1 CWC22 CYB561A3 DAAM1 DCAF11 DCDC1 DEMA1 DHCR7 DHRS1 DHX32 DHX36 DIS3L2 DIXDC1 DLG5 DLGAP2 DLK1 DNAH1 DNAH3 DNAH8 DNAI2 DNAJC21 DOC2A DOCK5 DOCK6 DQX1 DTX1 DUOX1 DYRK4 EIF4G1 ERAP2 ERCC8 ERMAP ERO1B ETFB EVC2 EXPH5 F5 FAM151A FBLN1 FBLN2 FBRSL1 FEN1 FGD5 FHIP1B FHL2 FLII FMOD FRRS1 FRS3 G6PC2 GALNT8 GBP2 GCNT1 GCNT3 GDF6 GGA2 GLI3 GLOD4 GPATCH1 GPATCH8 GPD2 GPR32 GPT2 GRIN3B GRK4 GSTO1 HELT HEY1 HHIPL1 HINT3 HIVEP1 HSPA6 HSPH1 HTR2B IFT172 IGDCC4 IL17RD IL4I1 INSC INTS1 IRS1 ITGAD KCNA7 KCNG4 KCNH3 KCNJ1 KDELR3 KIAA0586 KIF21B KIF2A KIFC3 KLHL10 KLK15 KMT2C KRT12 KRT4 KRT72 KRT9 LAMA5 LARS1 LNPEP LRRK1 MACC1 MAP3K1 MAP3K13 MARS2 MCCC2 MCF2L MCOLN2 MCU MDGA1 METTL21A METTL22 MFSD11 MIB2 MMP25 MMP9 MMS19 MORC1 MRPL37 MUSK MYO10 MYO5A MYO9B MYT1 N4BP2 NASP NAV1 NEB NEDD4 NID2 NLRP11 NLRP2 NLRP9 NLRX1 NOL10 NOL4L NOTCH1 NPHS1 NPR1 NRROS NUBP1 NUP210 NUP85 OAS2 OAZ1 OR10R2 OR14A2 OR1L1 OR1M1 OR1N2 OR2G6 OR2T4 OR4K14 OR51L1 OR52I1 OR52N1 OR6F1 OTOP2 PACS1 PARP14 PDE11A PGS1 PHF12 PHLDB1 PIWIL3 PLBD1 PLEKHA4 PLEKHG2 PLEKHH1 PLPPR1 PMM2 POFUT3 POLR2C POP4 PRELP PREX1 PRKDC PRPF40B PRSS36 PRUNE2 PSAPL1 PTPRC PTPRZ1 PXDN RALYL RARS2 RASGRP4 RASSF1 RC3H2 RESF1 RNF212B ROBO4 RPE65 RPUSD2 RPUSD4 RRP12 RYR2 S1PR4 SANBR SAR1B SCN10A SCN5A SCUBE2 SECISBP2 SERPINA12 SFI1 SLC10A2 SLC10A4 SLC22A16 SLC25A24 SLC30A9 SLC34A2 SLC38A8 SLC44A4 SLC50A1 SLC75A1 SLC7A9 SLCO4A1 SLF2 SNAPC4 SNF8 SNX17 SOAT2 SORBS2 SPATA21 SPATA31H1 SPDL1 SPMAP2 SPMIP4 SPTAN1 SPTBN4 SRRD SSBP4 ST8SIA5 STAB2 STAR STARD9 STAT5B STK40 SYNPO2 SYPL1 SYT4 TAAR2 TAF6L TAOK2 TARBP1 TAS1R1 TCEA3 TDRD1 TEKT5 TEX2 TFR2 TG TGM6 THEMIS TIE1 TLCD5 TMCO6 TMED4 TMEFF1 TMEM45A TMTC4 TMX1 TNC TNFAIP8 TNP1 TOPORS TRAPPC9 TRIB3 TRIM3 TSC22D4 TSLIG3A TSNARE1 TTBK2 TTLL5 TUBA4A TYSND1 UBXN10 UEVLD USH1C USP13 USP4 VPREB3 VPS41 WDR75 WFS1 ZBTB26 ZFAND4 ZFYVE26 ZNF366 ZNF407 ZNF432 ZNF480 ZNF510 ZNF585B ZNF597 ZNF610 ZNF620 ZNF721 ZNF77 ZYX

Column: 439_2018_1927_MOESM6_ESM.xlsx-STable5_Results-SYMBOL
Caption: Supplementary Table 5 (XLSX 127 KB)
Genes (389): ABCA2 ABCA3 ABCC11 ACRBP ACSS2 ACSS3 ADAMTSL1 ADGRD2 ADGRL3 AFP AHNAK AIMP2 ALG10B AMOTL1 ANGPT4 ANKFY1 ANKRD44 ANXA3 AP1AR AP4E1 ARFGEF3 ARHGEF1 ARIH2 ARL6IP1 ARMH1 ARVCF ASNSD1 ASPH ASPSCR1 ATP8B3 AVEN BABAM2 BAHD1 BBS12 BCL2L11 BIVM-ERCC5 BRIX1 C16orf96 C6orf141 C8orf34 CACNA1H CALD1 CAND2 CAPS CARS2 CATSPER3 CCDC183 CCDC89 CD44 CD93 CDH15 CDHR1 CDON CELSR1 CEMIP CHD6 CHST15 CIMAP3 CIMIP2C CKAP4 CLEC10A CLTCL1 CNBD1 CNKSR1 CNOT12 CNOT3 CNTN5 CNTNAP5 COL15A1 COL8A1 CPA6 CPLANE1 CPT2 CRACR2B CREB3L1 CRIP3 CRISPLD2 CRPPA CRTC3 CST5 CTBP2 CTDSPL2 CTNND1 CUTC CUX1 CWC22 CYB561A3 DAAM1 DCAF11 DCDC1 DEMA1 DHCR7 DHRS1 DHX32 DHX36 DIS3L2 DIXDC1 DLG5 DLGAP2 DLK1 DNAH1 DNAH3 DNAH8 DNAI2 DNAJC21 DOC2A DOCK5 DOCK6 DQX1 DTX1 DUOX1 DYRK4 EIF4G1 ERAP2 ERCC8 ERMAP ERO1B ETFB EVC2 EXPH5 F5 FAM151A FBLN1 FBLN2 FBRSL1 FEN1 FGD5 FHIP1B FHL2 FLII FMOD FRRS1 FRS3 G6PC2 GALNT8 GBP2 GCNT1 GCNT3 GDF6 GGA2 GLI3 GLOD4 GPATCH1 GPATCH8 GPD2 GPR32 GPT2 GRIN3B GRK4 GSTO1 HELT HEY1 HHIPL1 HINT3 HIVEP1 HSPA6 HSPH1 HTR2B IFT172 IGDCC4 IL17RD IL4I1 INSC INTS1 IRS1 ITGAD KCNA7 KCNG4 KCNH3 KCNJ1 KDELR3 KIAA0586 KIF21B KIF2A KIFC3 KLHL10 KLK15 KMT2C KRT12 KRT4 KRT72 KRT9 LAMA5 LARS1 LNPEP LRRK1 MACC1 MAP3K1 MAP3K13 MARS2 MCCC2 MCF2L MCOLN2 MCU MDGA1 METTL21A METTL22 MFSD11 MIB2 MICAL2 MMP25 MMP9 MMS19 MORC1 MRPL37 MUSK MYO10 MYO5A MYO9B MYT1 N4BP2 NASP NAV1 NCOA4 NEB NEDD4 NID2 NLRP11 NLRP2 NLRP9 NLRX1 NOL10 NOL4L NOTCH1 NPHS1 NPR1 NRROS NUBP1 NUP210 NUP85 OAS2 OAZ1 OR10R2 OR14A2 OR1L1 OR1M1 OR1N2 OR2G6 OR2T4 OR4K14 OR51L1 OR52I1 OR52N1 OR6F1 OTOP2 PACS1 PARP14 PCDHB16 PDE11A PGS1 PHF12 PHLDB1 PIWIL3 PLBD1 PLEKHA4 PLEKHG2 PLEKHH1 PLPPR1 PMM2 POFUT3 POLR2C POP4 PRELP PREX1 PRKDC PRPF40B PRSS36 PRUNE2 PSAPL1 PTPRC PTPRZ1 PXDN RALYL RARS2 RASGRP4 RASSF1 RC3H2 RESF1 RNF212B ROBO4 RPE65 RPUSD2 RPUSD4 RRP12 RYR2 S1PR4 SANBR SAR1B SCN10A SCN5A SCUBE2 SECISBP2 SERPINA12 SFI1 SLC10A2 SLC10A4 SLC22A16 SLC25A24 SLC30A9 SLC34A2 SLC38A8 SLC44A4 SLC50A1 SLC75A1 SLC7A9 SLCO4A1 SLF2 SNAPC4 SNF8 SNX17 SOAT2 SORBS2 SPATA21 SPATA31H1 SPDL1 SPMAP2 SPMIP4 SPTAN1 SPTBN4 SRRD SSBP4 ST8SIA5 STAB2 STAR STARD9 STAT5B STK40 SYNPO2 SYPL1 SYT4 TAAR2 TAF6L TAOK2 TARBP1 TAS1R1 TCEA3 TDRD1 TEKT5 TEX2 TFR2 TG TGM6 THEMIS TIE1 TLCD5 TMCO6 TMED4 TMEFF1 TMEM45A TMTC4 TMX1 TNC TNFAIP8 TNP1 TOPORS TRAPPC9 TRIB3 TRIM3 TSC22D4 TSLIG3A TSNARE1 TTBK2 TTLL5 TUBA4A TYSND1 UBXN10 UEVLD USH1C USP13 USP4 VPREB3 VPS41 WDR75 WFS1 ZBTB26 ZFAND4 ZFYVE26 ZNF366 ZNF407 ZNF432 ZNF480 ZNF510 ZNF585B ZNF597 ZNF610 ZNF620 ZNF721 ZNF77 ZYX

Column: 439_2018_1927_MOESM5_ESM.xlsx-STable4_Results-Gene; 439_2018_1927_MOESM5_ESM.xlsx-STable4_Results-SYMBOL
Caption: Supplementary Table 4 (XLSX 16 KB)
Genes (8): ABCC11 ABCC12 ABCC4 ADCY7 C16orf78 FANCC FBP1 NOD2
